Paper: PMC5004339
Source: Rummagene, which extracts columns of genes from supplementary tables. Genes are given as human symbols even where the study used another organism, and not in the table's order.

Column: JGP_201611636.nxml--Target
Caption: GelRed (VWR) staining. The specific primer pairs used for PCR amplification are listed in **Table 1**  Specific primer pairs used for PCR amplificationP2X1P2X2P2X3P2X4P2X5P2X5bP2X6P2X7P2X2spliceP2X7spliceβ-actin
Genes (7): P2RX6, P2RX4, P2RX1, P2RX3, P2RX5, P2RX7, P2RX2
